Paper: PMC9466972
Source: Rummagene, which extracts columns of genes from supplementary tables. Genes are given as human symbols even where the study used another organism, and not in the table's order.

Column: ad-13-5-1365.nxml--Gene_symbol
Caption: and expression patterns of the circRNAs included in the present review are summarized in **Table 1**  Dysregulated circRNAs and their functional mechanisms in diabetic nephropathyHIPK3-AKT3LRP6LARP4Homer1ITCHAkap7ACTR2
Genes (6): LARP4, LRP6, ITCH, AKT3, ACTR2, HIPK3
